Paper: PMC11217736
Source: Rummagene, which extracts columns of genes from supplementary tables. Genes are given as human symbols even where the study used another organism, and not in the table's order.

Column: can-23-2613_supplementary_tables_1-3_suppst1-3.docx-1-Gene_Name
Genes (21): CEBPA COL1A1 COL1A2 COL6A2 FABP4 FASN FN1 GAPDH IGFBP5 ITGA5 ITGAV ITGB1 ITGB3 MMP2 NANOG POU5F1 PPARG PROM1 RELA RELB SOX2
